Paper: PMC12615542
Gene lists read by software from the paper's tables and supplementary files (Rummagene). Names were converted to human gene symbols, whatever the organism studied; row order is not kept.

Column: 12035_2025_5284_MOESM2_ESM.pdf-0-Gene_human
Genes (10): DCX POU5F1 SOX2 SYP MAP2 PCBP1 NANOG TBP RBFOX3 TUBB3

Column: 12035_2025_5284_MOESM3_ESM.xlsx-Top_50_DEPs-Gene
Genes (50): GPC2 FLNA CACNA2D1 PSD3 ANK1 CNTN1 AFAP1 KIF5C L1CAM FBLL1 ANKRD13A MCM5 NOVA2 NEFL CPE DSG2 TUBB3 SPTBN2 KLC1 EPB41L3 RUFY3 ATCAY DNMT3B MPP2 PNPLA8 NEFM ATP9A ELAVL4 NAPB SLC4A8 PLA2G6 FLNC NCAM1 MCM2 L1TD1 PODXL TOP2A NOVA1 ATL1 INA GDAP1L1 MROH1 EBF3 ATAT1 MACROD1 PRPH PLXNA2 DLL3 CELF3 LRCH2
